Gene lists read by software from the paper's tables and supplementary files (Rummagene). Names were converted to human gene symbols, whatever the organism studied; row order is not kept.

Genes (15): ATF6B ATP5PO DCLRE1C IL18RAP KLF1 MYO10 PCBP2 RAB31 RAD23A RBM10 ROS1 TCF21 TES USP10 WDR48
Column: 1479-7364-5-1-5.nxml--Common_targets
Caption: ten genes had literature evidence related to 'breast cancer' or 'oestrogen receptor' (see Table **4**)  Literature evidence for identified genes; counts represent number of literature citations with gene symbols mentionedTESMPP6IL18RAPTRIM2*USP10CREBL1PCBP2MYO10DCLRE1CWDR48Unique to African AmericansTCF21ROS1RBM10RAD23AKLF1ATP5ORAB31

Genes (7): BLMH EFS NDUFAF1 PRRC2A RAB31 RBM10 UPF3A
Column: 1479-7364-5-1-5.nxml--Unnamed_1

Genes (6): APOA1 CLCN7 ITIH2 LEF1 MARCHF7 THRB
Column: 1479-7364-5-1-5.nxml--Unnamed_2

Genes (9): ATP6V1C1 CCKAR CENPF CSNK2A1 HAND2 LRRC51 MALL RPS6KA5 ZFX
Column: 1479-7364-5-1-5.nxml--Unnamed_3

Genes (7): ATP6V1C1 CTNND2 DSTYK LTB4R MS4A5 RIMS3 ROS1
Column: 1479-7364-5-1-5.nxml--Unnamed_4

Genes (5): ATF2 ATP5PO GSTA4 HOXB7 TPO
Column: 1479-7364-5-1-5.nxml--Top_10

Paper: PMC3042882
